Source: Rummagene, which extracts columns of genes from supplementary tables. Genes are given as human symbols even where the study used another organism, and not in the table's order.

Genes (35): ATP1B1, CACNA1A, CACNA2D4, CNNM2, HCN3, ITPR2, KCNA3, KCNF1, KCNH2, KCNH4, KCNIP2, KCNIP3, KCNIP4, KCNJ8, KCNK6, MCOLN1, MCOLN3, NIPA1, RYR3, SCN11A, SLC12A7, SLC12A9, SLC1A1, SLC25A37, SLC38A7, SLC39A2, SLC39A7, SLC41A1, SLC41A3, SLC5A6, SLC6A6, SLC9A7, TMEM38A, TPCN1, TRPM1
Column: media-1.pdf-4-Nrn1-_-_Ctrl

Genes (29): ATP2A3, CNNM2, ITPR2, KCNA3, KCNAB3, KCNF1, KCNIP2, KCNIP3, KCNJ8, KCNMB4, MCOLN1, NIPAL3, P2RX4, PKD1, PKD1L2, RASA3, RYR3, SCN1B, SLC23A1, SLC30A3, SLC39A13, SLC41A3, SLC6A8, SLC8B1, SLC9A7, TPCN1, TRPC4AP, TRPM1, TRPM6
Column: media-1.pdf-4-SLC28A2

Paper: PMC10862906
